Paper: PMC10906253
Gene lists read by software from the paper's tables and supplementary files (Rummagene). Names were converted to human gene symbols, whatever the organism studied; row order is not kept.

Column: oc3c00822_si_004.xlsx-S3-Table_S3_heatmap_visualization_of_all_dramatically_changed_proteins_in_the_proteome_of_SFN_PDIA6_vs_PDIA6_only; oc3c00822_si_004.xlsx-S3-Unnamed_5
Genes (80): SVIL, ITPRID2, RIPK2, PSMD10, PARD3, PBDC1, EMC2, AHSG, GSAP, EXOC3L2, NDUFAF6, ASAP1, APOBEC3G, RDH13, NUDT16, TUBGCP2, MFN2, TBC1D7, PHKG2, PTPN23, MTIF2, HDAC5, CEP131, MON2, LONP1, DYRK1A, MRPL49, GCA, CEPT1, VTI1A, DENND3, ARHGEF12, CLIC1, USP30, PKP2, MZT2B, POTEJ, FBXL8, LRCH1, MMGT1, COMT, EEFSEC, LRCH4, DOCK8, CDKN2D, RICTOR, RUFY1, ARHGEF2, VCPIP1, SOS1, PICALM, GPSM3, IGF2BP2, ARHGEF7, PSAP, STIM1, SMAD4, HNRNPK, TBC1D10B, VPS53, PHKB, EMILIN1, SMAD1, MAN2A2, RPS6, SEC16A, GIT2, TSC2, PIK3CG, TNIK, CEP135, SDCCAG8, PHKA2, TJP2, DGKH, ARHGEF1, ALG11, FERMT2, PGLS, OPHN1

Column: oc3c00822_si_004.xlsx-S5-Table_S5_List_of_IPA_predicted_upstream_regulators_related_to_all_protein_changes_in_the_proteome_of_SFN_PDIA6_vs_PDIA6_only
Genes (96): CIDEC, RPS6KB2, PAPSS2, ARFIP1, RGS12, MCF2L, PRAG1, BEST4, NFKBIA, GBP2, EMP3, BMPER, CD28, SPOP, MELK, LAPTM4B, FCGR2C, GKAP1, PRLHR, SCIN, P2RY12, NCOA6, MMP9, POLG, RDX, TMEM116, INPP4B, TREM1, UCP3, ECT2, CCNB1, CLK2, STX4, GATA6, NAB2, PRKCB, CNGA1, PIK3R2, APPL1, YWHAG, ERAS, LPXN, GFRA4, PIKFYVE, CPE, CD8B, PIK3IP1, FOXP4, TRIM41, TNFRSF12A, USF1, SRF, MIEF2, GPER1, MRTFA, SOX4, ZNF521, KLKB1, PREP, GNA12, GOT2, MINK1, HRK, GLB1, PID1, CTBP2, GNRH2, TEK, CSNK1G2, MMP11, RYR1, PLGRKT, PRCP, CSDE1, ALS2, SEMA7A, ANTXR2, VEGFA, MLST8, CCL22, CXCL11, UBE2M, PPT1, MPO, ADK, PIN4, LASP1, NAB1, CDKN1C, MARCHF6, CDX2, SAMSN1, DYNLL1, CTSK, STRADB, HOMER1

Column: oc3c00822_si_004.xlsx-S6-Table_S6_heatmap_visualization_of_the_expression_of_PIK3_and_ITG_families_in_the_proteome_of_SFN_PDIA6_vs_PDIA6_only_without_considering_sample_variance_CV; oc3c00822_si_004.xlsx-S6-Unnamed_6
Genes (12): PIK3R6, ITGB3, ITGA2B, PIK3CG, ITGB1BP1, PIK3C2A, ITGB1, PIK3CB, PIK3CA, PIK3C3, PIK3R4, PIK3R1
